Paper: PMC11036064
Source: Rummagene, which extracts columns of genes from supplementary tables. Genes are given as human symbols even where the study used another organism, and not in the table's order.

Column: EXCLI-23-384.nxml-Table_1-Gene
Genes (10): RAF1, CDK4, CCND1, CD274, CD44, MMP2, MAP2K1, CDK6, MET, SRC
